Paper: PMC9792807
Gene lists read by software from the paper's tables and supplementary files (Rummagene). Names were converted to human gene symbols, whatever the organism studied; row order is not kept.

Column: mmc4.xlsx-Sheet1-Table_S3_93_IFN-γ_related_differentially_expressed_genes
Caption: Table S3.xlsx
Genes (93): ADAR PIM1 SOCS3 ARID5B BANK1 PLSCR1 CMPK2 IFIT3 MX2 PLA2G4A RIPK2 NAMPT SSPN IFIT2 BST2 FCGR1A OGFR PTPN6 PTGS2 LATS2 LGALS3BP EIF4E3 CXCL10 PSME2 C1S RBCK1 JAK2 CASP3 CDKN1A P2RY14 TAP1 PML SOD2 PSMA3 PNPT1 BPGM CXCL11 IRF7 NFKBIA CCL2 PSMB2 PSMA2 RSAD2 MX1 C1R EPSTI1 TNFAIP6 HELZ2 CD69 PDE4B USP18 NMI NUP93 PSMB8 IRF4 XCL1 PARP14 ISG15 IRF5 OAS2 IFI44 PARP12 TXNIP LY6E APOL6 TAPBP PTPN2 SELP RNF213 TMT1B IL10RA XAF1 STAT1 CASP8 CXCL9 IFI27 DHX58 MTHFD2 OAS3 IRF9 TRIM25 IFIH1 IL18BP TNFAIP3 HLA-G UBE2L6 STAT2 CFH EIF2AK2 IL6 TNFAIP2 FGL2 VAMP8
